Paper: PMC4737122
Source: Rummagene, which extracts columns of genes from supplementary tables. Genes are given as human symbols even where the study used another organism, and not in the table's order.

Column: STEM-33-3266-s012.xlsx-Sheet1-miR-140-5p
Caption: Supplementary Information Table S6  Click here for additional data file
Genes (9): ADAMTS5, BMP2, CXCL12, DNPEP, HDAC4, OSTM1, RALA, SMAD3, SP1

Column: STEM-33-3266-s006.docx-3-Gene
Caption: Supplementary Information  Click here for additional data file
Genes (23): ACAN, ADAMTS5, AKR1C3, AXIN2, BASP1, CCN4, COL27A1, CTSB, DICER1, FADS1, FZD6, GALC, GALNT16, HEG1, IGFBP5, MATN3, MMD, NDRG3, NQO1, RALA, RUNX2, SCARB2, SLC25A23

Column: STEM-33-3266-s013.xlsx-Sheet1-Symbol
Caption: Supplementary Information Table S7  Click here for additional data file
Genes (16): AKR1C3, B3GNT6, BASP1, CD44, CLDND1, CMTM6, CTSB, GABARAPL1, GCNT3, HEG1, IGFBP5, LHFPL2, MAGED1, MMD, NTN4, TAX1BP3
